Paper: PMC4222640
Source: Rummagene, which extracts columns of genes from supplementary tables. Genes are given as human symbols even where the study used another organism, and not in the table's order.

Column: 1471-2407-13-557.pdf-16-Unnamed_0; 1471-2407-13-557.nxml--Unnamed_0; 1471-2407-13-557.pdf-17-Unnamed_0
Genes (8): ACTB, AXIN2, CCND1, JUN, MYC, RPL32, RPS18, WNT4
